Source: Rummagene, which extracts columns of genes from supplementary tables. Genes are given as human symbols even where the study used another organism, and not in the table's order.

Genes (182): ABHD16A ACADL ACE ACP1 ACTB ADCY5 ADGRB1 AGFG1 AGK AGPAT1 AKAP5 AKT3 ALDH5A1 ALDOA ANK1 AP1G1 AP2A2 APBB1 AQP4 ARF5 ARFIP2 ARHGAP1 ARHGAP44 ARPC1A ATP1A3 ATP5PD BAG6 BIN1 CACNG8 CADPS CALB2 CAMK4 CAMKK2 CANX CAPZB CAT CCNY CCT4 CDIPT CHRM3 CISD1 CKAP5 CKB COPS2 COPS6 COPZ1 CRIP2 CUL1 DCLK2 DLST DNAJC11 DNM2 DPM1 EEF1D EFHD2 EIF4G3 EPHX2 ETFB ETFDH FAM171A2 FAU FERMT2 FKBP8 FNBP4 FSCN1 GAPDH GGT7 GIT1 GPX4 H1-0 HARS1 HEPACAM HID1 HNMT HNRNPA1 HNRNPA2B1 HNRNPL HP1BP3 IDH2 KCNA2 KPNB1 LASP1 LMTK2 LYNX1 MACF1 MADD MAP6 MAPRE2 MAPT MARK1 MARK2 MFF MICAL3 MINK1 MTCH2 MTDH NDUFA2 NDUFB9 NDUFS3 NEDD4L NGEF NPEPPS NSF NTM OSBPL1A OTUB1 PAFAH1B2 PHB2 PHYHIP PICALM PIK3R4 PIP4K2A PITPNA PKP4 PLEC PPIB PPID PPL PPM1E PPP1R9A PRKCE PRRC2A PRRT1 PSMC3 PTK2B PTPRE PURA RAB6B RAB8B RAC1 RALGAPB RBBP9 REEP2 RHOT2 RNF214 ROGDI RPL13 RPS8 RTN4 SAE1 SAR1A SDHB SGIP1 SKP1 SLC24A2 SLC25A11 SNCA SND1 SNX27 SRR STRN4 STX1B STXBP1 SUGT1 SYN2 TANC2 TARDBP TARS1 THEM6 TIPRL TJP1 TMED9 TOM1L2 TPT1 TRIM3 TRIO TTC7B TTN TUBA1A TUBB2A TUBB2B UBE2L3 UBE2N UQCRC1 USP14 VAC14 VAMP1 VAPB VPS33A VPS51 VPS53 WIPI2
Column: 41467_2024_47028_MOESM5_ESM.xlsx-1_CIBOP_PVIN_vs_Camk2a_Proteome-Unnamed_25

Genes (80): ABHD12 AGPAT1 AKAP7 ALOXE3 AP2M1 ATP1B2 ATP6V0A1 ATP6V1D ATP6V1G2 BIRC6 CACNA1B CAMK2D CCT3 CNTN1 CNTNAP1 COASY CPLX1 CTSB DARS1 DCUN1D1 DDX39B DLG2 DRG2 DYNC1I1 ECI1 EDC3 EFTUD2 FAM171A2 FYN GAK GNAO1 GPRIN3 GRIA1 GRM7 HDHD2 HIP1R HK1 ITPA ITPKA LACTB LAMA2 LMNA LSM2 MAPT MCCC1 MPDU1 NLGN2 NSF OPCML PDE10A PGS1 PITPNM2 PLXNA4 PPM1A PTPRA PYGB RAB3GAP1 RAP2A RDH11 RPL7 SCAMP5 SCARB2 SCCPDH SCN2A SH3GL2 SHANK2 SLC2A13 SLC44A1 SNCA SND1 STK39 STX1B SYNE1 SYT11 TOM1L2 TPP2 VAMP2 VARS1 VPS13C VPS16
Column: 41467_2024_47028_MOESM5_ESM.xlsx-1_CIBOP_PVIN_vs_Camk2a_Proteome-Unnamed_26

Genes (165): ABR ACAD8 ACLY ACSS2 ACTN4 ACTR2 ADD1 ADGRB3 AGAP2 AIMP2 AKAP7 ALDH2 ANXA1 ANXA6 ARL15 ARPC1A ATP5PB ATP8A2 BCS1L BDH1 BLVRA CAMK2G CAT CCT5 CDC37 CHRM3 CKB CNIH2 CNP CRYM CS CSPG5 CTBP1 CTSB CYLD DBNL DCUN1D1 DIP2B DLGAP4 DMXL1 DMXL2 DNAJC5 DOCK3 DRG2 DYNC1I2 DYNLL2 EIF3K EIF4G3 EPHX2 ERGIC1 ETFDH EXOC4 FAM171A2 FBXL16 FH FYN GAK GDI2 GGT7 GLOD4 GMFB GNB1 GPI GRM2 GSK3B GUCY1B1 HDGFL3 HK1 HNRNPK HOMER1 HP1BP3 HSPA8 ILDR2 ILF2 KIF18A KPNB1 KRAS LAMA3 LETMD1 LRP1 LYPLA2 MAP1LC3A MAP4 MAPK15 MAT2A MLEC MYH10 MYO1D NCLN NDUFB1 NDUFC2 NFASC NNT NPEPPS NSF NUDT2 OXCT1 PABPC1 PAK1 PCDH10 PDCD6 PGS1 PHYHIPL PIP4K2C PKM PLPPR2 PLXNB2 PPID PPL PPP6R2 PRKACB PRMT8 PRPF8 PSMC3 PSMD11 PSMD12 PTBP2 RAB11B RAB18 RAB1B RAB21 RAB3D RAB5C RAB6A RASGRF1 RBBP9 RHBDF1 RHOG RHOT2 RPL29 RPS23 RPS27A RRAS2 S1PR1 SAMM50 SBF1 SCYL2 SDHA SDHB SEC24C SFPQ SIRT2 SLC17A6 SLC25A12 SLC2A1 SLC2A13 SPRR1A SPRR1B STRAP SUCLA2 TBC1D10B TECR TJP2 TOM1L2 TOMM40L TPP2 UBA2 UNC13A UQCRC2 UQCRQ VAMP2 VCP VPS26B WIPI2 XPO5
Column: 41467_2024_47028_MOESM5_ESM.xlsx-1_CIBOP_PVIN_vs_Camk2a_Proteome-Unnamed_27

Genes (1798): AAAS ABCA1 ABCA7 ABCB1 ABCB9 ABCE1 ABCG5 ABCG8 ABHD15 ABHD16A ABHD16B ABITRAM ABTB3 ACAA1 ACADL ACADM ACAN ACE ACKR3 ACMSD ACOXL ACP1 ACP2 ACP7 ACRBP ACSM1 ACSM2A ACSM2B ACSM5 ACTA1 ACTB ADA ADAM10 ADAM29 ADAM30 ADAMTS1 ADAMTS14 ADAMTS19 ADAMTS20 ADAMTS5 ADAMTSL3 ADAMTSL5 ADAR ADCY5 ADGRB1 ADGRE1 ADGRF4 ADH4 ADNP ADRA2A ADTRP AFG1L AGAP5 AGBL2 AGBL4 AGER AGFG1 AGFG2 AGK AGPAT1 AGPAT2 AGPS AGXT2 AHCY AIF1 AIMP1 AKAP13 AKAP5 AKNA AKR1D1 AKT3 ALDH5A1 ALDOA ALG10 ALG10B ALG1L2 ALKAL2 ALKBH2 AMBRA1 AMHR2 AMIGO2 AMY2B ANAPC10 ANGPT2 ANGPTL6 ANK1 ANKH ANKHD1 ANKHD1-EIF4EBP3 ANKIB1 ANKRD11 ANKRD13B ANKRD31 ANKRD40 ANO6 ANTXR1 ANTXR2 ANXA11 AOC3 AP1G1 AP2A2 AP4M1 APBB1 APBB3 APH1B APOA1 APOA4 APOA5 APOBEC2 APOBEC3B APOC3 APOE APOL6 APOM APP AQP4 AREL1 ARF5 ARFIP2 ARHGAP1 ARHGAP11A ARHGAP44 ARHGAP45 ARHGDIG ARHGEF1 ARHGEF10L ARHGEF37 ARID2 ARID3A ARL17A ARL17B ARL2 ARL4D ARL6IP4 ARMC3 ARMC7 ARMC9 ARMS2 ARPC1A ARPC1B ARPP19 ARSJ ART3 ASIC2 ASNSD1 ASPM ATAD2B ATF5 ATF6B ATG13 ATOSA ATP1A3 ATP5MF ATP5MF-PTCD1 ATP5PD ATP8B4 ATPAF2 ATRIP AURKA AXIN1 AXIN2 AZGP1 B4GALT7 BAG1 BAG5 BAG6 BAMBI BBC3 BBIP1 BBS2 BCAR1 BCKDK BCL9L BDNF BEND5 BEST1 BEST4 BFSP1 BHMT BIN1 BLNK BLOC1S1 BMS1 BOP1 BPI BRD4 BRMS1L BRWD1 BTBD16 BTBD19 BTBD9 BTF3L4 BTNL2 BUD13 BUD31 C11orf68 C12orf57 C14orf93 C16orf82 C17orf107 C17orf58 C19orf53 C19orf73 C1QBP C1QTNF4 C1QTNF9B C1S C1orf141 C1orf94 C2 C2orf69 C4B C4BPA C4orf50 C4orf51 C6orf47 C8orf33 C8orf88 CABYR CACHD1 CACNG6 CACNG8 CADPS CALB2 CALCRL CALML3 CALML4 CALML5 CAMK4 CAMKK2 CANX CAPZB CARF CARTPT CASP9 CASS4 CAT CATSPERH CBX3 CBX5 CBY3 CCDC112 CCDC116 CCDC149 CCDC15 CCDC158 CCDC25 CCDC28A CCDC66 CCDC83 CCDC9 CCDC9B CCNB1IP1 CCNE2 CCNT1 CCNY CCT4 CCT6B CD14 CD27 CD2AP CD302 CD33 CD38 CD4 CD46 CD55 CD5L CD63 CD79A CD8B CDC26 CDC42EP2 CDCA4 CDCA5 CDCP1 CDIPT CDK1 CDK2AP1 CDK6 CDR2L CDRT4 CDYL CEBPZ CEL CELA2A CELA2B CELF1 CELF3 CENPC CENPE CEP152 CEP57 CERK CFAP300 CFHR2 CFHR4 CFHR5 CHADL CHD4 CHID1 CHP2 CHRM3 CHRNA2 CHRNA9 CHRNB2 CHRNE CHST15 CHST4 CHST6 CIAO2A CIITA CIMAP2 CISD1 CKAP2 CKAP5 CKB CLBA1 CLCN6 CLDND1 CLEC12A CLEC16A CLEC18A CLEC1B CLEC2A CLEC2L CLEC3B CLHC1 CLIC1 CLN6 CLN8 CLP1 CLU CMTM7 CNMD CNN2 CNPY4 CNTNAP3 COA8 COL16A1 COL22A1 COL23A1 COL25A1 COL7A1 COL9A1 COP1 COPS2 COPS6 COPZ1 CORO6 COX8A CPPED1 CPSF4 CR1 CR1L CR2 CRADD CRB1 CREB5 CRH CRHR1 CRIP1 CRIP2 CRISPLD2 CRTAP CRX CRY2 CSMD2 CSNK1G1 CSNK2B CST11 CSTF1 CSTPP1 CTF1 CTNNAL1 CTRB1 CTRB2 CUL1 CXCL10 CXCL11 CXCL9 CXCR5 CYB561 CYP21A2 CYP24A1 CYP27A1 CYP3A4 CYP3A43 CYP4A22 CYP4F8 CYP4Z1 CYSTM1 DAB1 DAB2IP DACT3 DAGLB DAPK1 DAPK2 DAPP1 DCAF16 DCDC1 DCLK2 DDAH2 DDB2 DDHD1 DDN DDX24 DDX41 DECR2 DEFA1 DEFA1B DEGS1 DEPDC1 DEXI DHODH DHX33 DIABLO DIRAS3 DIS3L2 DISC1 DKK3 DLEC1 DLST DLX2 DMBX1 DMRT1 DMTF1 DNAH5 DNAH8 DNAJB14 DNAJC11 DNAJC14 DNAJC15 DNASE1 DND1 DNM2 DNTT DOC2A DOK3 DOP1A DPM1 DPP4 DPRX DPY19L4 DRAP1 DRC11 DRC3 DRC4 DTNB DTWD1 DUSP10 DUSP12 DUSP26 DYDC1 DYDC2 DYNLT4 DYRK3 E2F8 ECH1 EDEM2 EEF1D EFCAB12 EFCAB13 EFCAB3 EFCAB5 EFEMP1 EFHD2 EFR3A EGF EGFL7 EGFL8 EGR1 EHMT2 EIF1B EIF2AK3 EIF2B3 EIF2D EIF3G EIF4EBP2 EIF4EBP3 EIF4G3 ELF5 ELL EMCN EMG1 EML5 EML6 EN2 ENO3 ENPP1 ENPP2 ENTPD3 EP300 EPHA1 EPHA5 EPHX2 EQTN ERFL ERICH5 ERLIN1 ERO1A ERVV-1 ERVV-2 ESPL1 ETF1 ETFB ETFDH ETHE1 EXOSC7 EXTL3 F13B F2 FAM114A1 FAM131B FAM133B FAM135A FAM161A FAM171A2 FAM177B FAM180B FAM193A FAM193B FAM219B FAM220A FAM222A FAM227B FAM228B FAM76B FAM81B FAU FBLN5 FBRSL1 FBXL18 FBXL19 FBXO24 FBXO25 FBXO32 FBXO47 FBXW8 FCF1 FCGR2A FCGR2C FCGR3A FCGR3B FCRL1 FDCSP FEM1C FERMT2 FGF7 FIMP1 FKBP7 FKBP8 FKBPL FKTN FLRT2 FLT3LG FNBP1L FNBP4 FOLH1 FOSL1 FOXL2 FOXL2NB FOXO3 FPR1 FREY1 FRYL FSCN1 FSCN3 FSD1L FSIP1 FSIP2 FST FSTL1 FXYD5 G6PC1 GABPB1 GAL3ST4 GALNT18 GALNT8 GALR3 GAPDH GBP5 GBP6 GBX2 GCAT GCC1 GDF15 GGT7 GGTLC2 GID4 GIMD1 GIT1 GJA5 GJC3 GKN1 GLP2R GLS2 GLYATL3 GLYR1 GNAT3 GNB1L GNG8 GNPNAT1 GNRHR GOLGA6L4 GOLGB1 GOLT1A GOSR1 GP1BA GPANK1 GPATCH11 GPATCH8 GPC2 GPHRA GPR141 GPR149 GPR155 GPR161 GPR176 GPR179 GPR27 GPRC5B GPSM3 GPX4 GRAMD4 GRIN3B GRN GTF2F2 GTF3C5 GTSE1 GYPA H1-0 H1-8 H2AC17 H2AZ1 H2BC10 H2BC17 H2BC9 H3C12 H3C8 H4C14 H4C8 HARS1 HARS2 HAUS3 HBA1 HBA2 HBEGF HBM HBQ1 HBZ HCAR1 HCAR2 HCAR3 HCRTR1 HDGFL3 HECTD3 HEPACAM HFM1 HIC1 HID1 HIRIP3 HLA-B HLA-DOB HLA-DQA1 HLA-DQB1 HLA-DRA HLA-DRB1 HLA-DRB5 HLTF HMGCL HMHB1 HNMT HNRNPA1 HNRNPA1L2 HNRNPA2B1 HNRNPL HOATZ HOPX HOXD3 HOXD4 HOXD8 HOXD9 HP1BP3 HPD HPX HSD3B7 HSF1 HSF5 HSPA2 HSPA6 HTRA1 HYDIN ICA1 ICA1L IDH2 IFFO1 IFITM10 IFNA1 IFNA13 IFNA14 IFNA16 IFNA17 IFNA2 IFNA5 IFNA6 IFNA8 IFNE IFNGR2 IFT122 IFT38 IFT70A IGDCC4 IGF2BP3 IGFL1 IGIP IGLON5 IGSF10 IK IL10 IL15 IL2RA IL34 IL40 INAFM1 INAFM2 INAVA ING4 INHBB INO80E INPP5K INSM2 INSRR INTS2 INTS4 INTS8 INVS IPMK IQCK IQGAP2 ISG20L2 ISYNA1 ITGA2 ITGA2B ITGA8 ITGAM ITGB3 ITGBL1 JMJD8 JPH2 KANK4 KANSL1 KANSL1L KANSL2 KAT8 KBTBD4 KCNA2 KCNJ12 KCTD2 KCTD4 KDELR2 KDM2A KDM3B KDM4B KDM4D KIAA1143 KIAA1671 KIF11 KIF12 KIF15 KIF21B KIR2DL1 KIR2DL3 KLF3 KLF7 KLHDC1 KLHL29 KLHL9 KNCN KNOP1 KPNA2 KPNA7 KPNB1 KRIT1 KRT14 KRT16 KRT17 KRT33A KRT9 KRTAP10-10 KRTAP10-11 KRTAP10-12 KRTAP12-1 KRTAP12-2 KRTAP12-3 KRTAP12-4 KRTAP5-10 KRTAP5-6 KRTAP5-9 KYAT1 L3MBTL2 LACTB2 LAG3 LAMA4 LAMB3 LAMTOR3 LAMTOR4 LAPTM4B LAPTM5 LASP1 LAYN LBP LDB3 LEPR LEPROT LGALS4 LIAT1 LIG3 LILRA3 LILRA5 LILRB2 LILRB4 LIME1 LIN7B LIN7C LIPC LIPG LIPN LMTK1 LMTK2 LPAR5 LPCAT3 LPO LRCH4 LRIG3 LRP4 LRRC20 LRRC25 LRRC37A LRRC37A2 LRRC58 LRRC66 LRRC8D LSMEM1 LST1 LTC4S LUC7L LUC7L3 LVRN LY6G5B LY6G5C LY6G6C LY6G6D LY6G6F LYNX1 LYPD2 LYPD5 LYRM9 LZTS2 MACF1 MADD MAFK MALT1 MAML1 MAP2K3 MAP3K20 MAP6 MAPK8IP1 MAPRE2 MAPT MARCHF10 MARCHF7 MARCO MARK1 MARK2 MARK3 MARVELD3 MAS1L MASP2 MAT1A MATK MATN1 MAVS MBD4 MBLAC1 MBNL1 MCC MCCD1 MCF2L MCM7 MCRIP2 MED12L MED13 MED24 MEF2C MEPCE METRNL METTL14 METTL25B METTL2A MFAP4 MFF MFSD2A MFSD6L MGAT4B MGMT MICAL3 MICB MIER1 MINAR2 MINDY2 MINK1 MIP MIPEP MKI67 MKNK1 MLNR MLPH MMP19 MMP2 MND1 MOCS3 MORC3 MORN2 MPHOSPH9 MPIG6B MPO MPPED1 MRI1 MRLN MRNIP MRPL16 MRPL42 MRPL43 MRPL45 MRPL49 MRPL54 MRPL58 MRPL9 MRTFB MS4A15 MS4A2 MS4A3 MS4A4A MS4A4E MS4A6A MS4A6E MSH5 MSRA MT1E MTA1 MTAP MTCH2 MTDH MTHFR MTMR2 MTMR4 MTRFR MTSS2 MUC5B MUC6 MUC8 MUCL1 MVB12B MXD4 MYBPC3 MYCL MYD88 MYH7B MYL1 MYO1B MYO7A MYOC MYOD1 MYOM3 MYT1L N4BP1 NAA11 NAA40 NAALADL1 NAALADL2 NCBP2 NCK2 NCOA1 NCR3 NDUFA2 NDUFAB1 NDUFAF6 NDUFAF7 NDUFB9 NDUFS3 NDUFS4 NDUFV2 NECAB1 NEDD1 NEDD4L NEK2 NEMF NFE2 NFE2L3 NFYA NFYB NFYC NGEF NKIRAS2 NKX2-4 NLE1 NLRC3 NLRP13 NLRP8 NME8 NODAL NOP2 NOTCH4 NPEPPS NPIPB11 NR1H3 NR2C1 NR2E1 NRP1 NRSN2 NSF NSRP1 NT5C NTM NTNG2 NUDT21 NUDT4 NUP160 NUP88 NUTM2A NVL NWD2 NXF1 NYAP1 OARD1 OAS1 OAS2 OAS3 OAZ3 ODAM OGFOD1 OGFOD2 OOEP OOSP2 OPN5 OR10G7 OR10K2 OR10T2 OR10V1 OR10Z1 OR2A1 OR2AE1 OR2AG2 OR2AK2 OR2B2 OR2L13 OR2L2 OR2L3 OR2L5 OR2M5 OR2V1 OR2V2 OR4A47 OR4C12 OR4C13 OR4C3 OR4F21 OR4K1 OR4K5 OR52D1 OR5AP2 OR5AR1 OR5B21 OR5K2 OR5M8 OR5T2 OR5T3 OR6K6 OR6N1 OR6N2 OR6Q1 OR8G1 OR8G5 OR8H1 OR8J1 OR8K3 OR8K5 OR8U3 OR9G1 OR9G4 ORAI3 ORMDL2 OSBPL1A OSER1 OTUB1 OTUB2 OTULIN OTULINL P2RY1 P2RY11 PACS2 PADI4 PADI6 PAFAH1B2 PAG1 PAK4 PALD1 PAPSS1 PARP8 PAX4 PBX2 PCED1B PCLAF PCNA PCNX1 PCNX4 PCSK5 PCSK7 PCSK9 PCTP PDAP1 PDCD4 PDE11A PDE4D PDIA2 PDZD7 PDZK1IP1 PEF1 PEX16 PFDN1 PFDN5 PFKFB4 PFN1 PFN4 PGF PGGT1B PHB2 PHF13 PHLPP2 PHTF2 PHYHIP PIAS1 PICALM PICK1 PIGG PIK3CB PIK3R4 PILRA PILRB PIP4K2A PIP4P2 PITPNA PIWIL2 PJVK PKP4 PLA2G2C PLA2G2F PLAT PLCB2 PLCG2 PLD2 PLEC PLEKHA1 PLEKHA3 PLEKHA6 PLK3 PLXND1 PMEPA1 POLE2 POLK POLR1H POLR2E POLR3D POP1 POU2AF1 POU2AF2 POU2AF3 POU2F3 PPAN PPAN-P2RY11 PPIB PPID PPL PPM1E PPP1R11 PPP1R14C PPP1R35 PPP1R36 PPP1R9A PPP4C PPP4R1 PPP4R3B PPP4R4 PPT2 PRDM15 PRDM7 PRKAA2 PRKCE PRKD2 PRKD3 PRKRA PRLR PROM1 PROSER1 PROX2 PRR11 PRR13 PRR27 PRRC2A PRRT1 PRSS36 PRSS8 PSG9 PSMC3 PSMC6 PSMD9 PSMG3 PTCD1 PTCH2 PTCHD4 PTGFR PTK2B PTMS PTPMT1 PTPN1 PTPN12 PTPN21 PTPN4 PTPN6 PTPRE PTPRJ PURA PVRIG PYCR3 QKI QPCT RAB11FIP3 RAB22A RAB3IL1 RAB6B RAB8B RABAC1 RABEP1 RAC1 RAD21L1 RAD51C RAF1 RALGAPB RALGPS2 RANGAP1 RAPSN RARB RASGEF1C RASGRP3 RAX2 RBBP4 RBBP9 RBCK1 RBFOX2 RBM20 RBMS1 RCC2 RCOR1 RCOR2 RDH5 REEP2 REEP6 RELN RERE REV1 RFFL RFX3 RFX4 RGS16 RGS5 RHBDL1 RHBDL3 RHO RHOQ RHOT2 RHPN1 RIC8B RIDA RIIAD1 RIMBP3C RIMS3 RIN3 RINL RLF RNF139 RNF145 RNF167 RNF214 RNF216 RNF43 RNF5 RNPC3 ROGDI RORA RPAIN RPE RPE65 RPIA RPL13 RPS6 RPS6KL1 RPS8 RRBP1 RSPO2 RTF2 RTN4 RTN4RL2 RUNDC3B RUNX2 RYR1 SAC3D1 SAE1 SALL1 SAMTOR SAP25 SAPCD1 SAR1A SAXO2 SC5D SCAF11 SCARA3 SCARB1 SCFD1 SCIMP SCN4A SCRN3 SCTR SDAD1 SDF2L1 SDHB SDHD SEC23B SEC31B SELE SEMA4D SEMA4G SENP5 SEPTIN12 SEPTIN4 SERPINE1 SERPING1 SETD1A SEZ6L2 SFTPD SGIP1 SGMS2 SGSM2 SH2D2A SH2D4B SH3GLB1 SH3YL1 SHC4 SHFL SHISA5 SHOC2 SIAH3 SIDT2 SIGLEC14 SIGLEC15 SIGLEC5 SIGLEC6 SIGLECL1 SIM2 SIRT6 SKA2 SKP1 SLA SLC10A4 SLC16A5 SLC18B1 SLC20A2 SLC23A2 SLC24A2 SLC24A4 SLC25A11 SLC26A9 SLC29A4 SLC2A12 SLC2A4RG SLC2A5 SLC2A7 SLC31A1 SLC35A4 SLC35C1 SLC35D1 SLC35G3 SLC39A13 SLC43A1 SLC45A1 SLC45A3 SLC4A9 SLC52A1 SLC61A1 SLC6A6 SLC9A8 SLCO6A1 SLF2 SLFN5 SLURP1 SLX4 SMARCAD1 SMARCB1 SMG8 SMIM19 SMIM22 SMOX SMTN SMYD3 SNAI1 SNCA SND1 SNX1 SNX10 SNX15 SNX19 SNX22 SNX27 SOCS5 SORL1 SOS1 SOSTDC1 SOWAHB SP9 SPACA1 SPACDR SPATA12 SPATA2 SPATA7 SPDYE3 SPG7 SPI1 SPINK4 SPINT3 SPMAP2L SPMIP3 SPMIP9 SPOCD1 SPPL2A SPPL2C SPRED2 SPRR2F SPRYD4 SPTA1 SQSTM1 SRA1 SRR SRXN1 SSBP1 SSBP4 ST6GALNAC3 ST8SIA3 STAG3 STAP1 STARD7 STBD1 STK32A STK35 STPG2 STRN4 STUB1 STX1B STX3 STX4 STX5 STXBP1 STYX SUGT1 SULT1C2 SULT6B1 SUPT4H1 SUSD5 SYN2 SYNC SYPL1 SYT17 SYVN1 TACR3 TAF6 TAF6L TAFA1 TAGLN TAL2 TAMM41 TANC2 TAP2 TAPBPL TARDBP TARS1 TAS2R3 TAS2R4 TAS2R41 TAS2R60 TASOR TAT TATDN1 TBATA TBC1D13 TBC1D7 TBCK TBKBP1 TBPL2 TBX1 TBX6 TC2N TCAIM TCERG1L TCF7 TCP10L TEAD1 TEDC1 TEK TESC TET2 TEX14 TEX22 TG TGM4 THADA THAP3 THEM6 THEMIS THOC1 THRA THSD1 THUMPD1 THUMPD2 TICAM2 TIGD5 TIMM10B TIMM29 TIMP4 TIPRL TJP1 TLCD3B TLR6 TM4SF20 TM7SF2 TMC6 TMC8 TMCO6 TMED7 TMED7-TICAM2 TMED9 TMEM106B TMEM117 TMEM121 TMEM131L TMEM132E TMEM163 TMEM168 TMEM169 TMEM179B TMEM184A TMEM223 TMEM230 TMEM243 TMEM259 TMEM37 TMEM38B TMEM42 TMEM60 TMPRSS11A TMPRSS11B TMPRSS11E TMPRSS11F TMPRSS15 TNIP2 TNS3 TNXB TOM1L2 TOP1MT TOPAZ1 TP53I13 TP53INP1 TPBG TPD52 TPD52L2 TPH2 TPM4 TPRX1 TPT1 TRAF3 TRAM1 TRAPPC14 TREM1 TREM2 TREML1 TREML2 TREML4 TREX1 TRIB3 TRIM22 TRIM3 TRIM35 TRIM37 TRIM4 TRIM49B TRIM5 TRIM55 TRIM56 TRIM64C TRIM7 TRIML2 TRIO TRIOBP TRIT1 TRMT61A TRMU TRPC4 TRPC4AP TRPM1 TRPM7 TRPS1 TRPV4 TRRAP TSBP1 TSC22D4 TSHZ2 TSPAN14 TSPAN4 TSPAN5 TSPEAR TSPO2 TSPOAP1 TSR1 TSSK1B TTC22 TTC7A TTC7B TTC8 TTN TUBA1A TUBB2A TUBB2B TVP23C TVP23C-CDRT4 TWNK TXNRD2 TYSND1 TYW5 UAP1 UBA6 UBD UBE2L3 UBE2N UBE3D UBQLN3 UBR3 UBXN10 UCN2 UFC1 UGT2B17 UHRF1 UNC5CL UQCRC1 UROD USF2 USP14 USP17L2 USP17L7 USP24 USP35 USP50 USP6 USP6NL USP8 VAC14 VAMP1 VAPB VAV1 VAV3 VAX1 VEGFC VIT VKORC1 VNN1 VOPP1 VPS13D VPS33A VPS35L VPS36 VPS51 VPS53 VSIG10L VWA7 WAC WDR12 WDR18 WDR24 WDR36 WDR55 WDR74 WDR90 WFDC11 WFDC2 WFDC8 WHRN WIPF1 WIPI2 WIZ WNT1 WNT3 WNT8B WWOX WWP2 WWTR1 XKR9 XPNPEP3 XRCC5 XRN2 YDJC YES1 YJU2B YLPM1 YTHDC1 YTHDC2 ZAR1 ZBED8L ZBTB1 ZBTB12 ZBTB25 ZBTB41 ZBTB46 ZC3H14 ZC3H15 ZC3HAV1 ZC3HAV1L ZCCHC2 ZCWPW1 ZDHHC3 ZDHHC5 ZEB1 ZFHX4 ZFP3 ZFP36L2 ZFP64 ZFPL1 ZKSCAN1 ZKSCAN5 ZKSCAN7 ZMAT2 ZNF160 ZNF17 ZNF19 ZNF197 ZNF217 ZNF254 ZNF283 ZNF3 ZNF35 ZNF384 ZNF394 ZNF408 ZNF430 ZNF438 ZNF445 ZNF45 ZNF484 ZNF501 ZNF502 ZNF521 ZNF548 ZNF564 ZNF594 ZNF595 ZNF596 ZNF622 ZNF623 ZNF652 ZNF655 ZNF660 ZNF667 ZNF668 ZNF680 ZNF707 ZNF710 ZNF714 ZNF730 ZNF736 ZNF770 ZNF787 ZNF789 ZNF800 ZNF816 ZNF830 ZNF852 ZNHIT2 ZP4 ZPR1 ZSCAN21 ZSCAN25 ZYX
Column: 41467_2024_47028_MOESM5_ESM.xlsx-4_MAGMA_risk_gene_lists-AD_MAGMA_Kunkle_1_822_genes

Genes (616): ABCA3 ABCB9 ABCF3 ABHD12 ABRAXAS2 ACBD4 ACMSD ACVR2A ADAM15 ADAM33 AGAP1 AGER AGPAT1 AIF1 AKAP12 AKAP7 ALKBH5 ALOXE3 ANKLE2 ANKRD2 ANKRD34B ANO2 ANTXR2 AP2M1 ARAP3 ARG2 ARHGAP18 ARID3B ARMH3 ARRDC4 ART3 AS3MT ASB1 ASF1A ASH1L ATF6B ATF7 ATG14 ATP11B ATP1B2 ATP4B ATP5MC2 ATP6V0A1 ATP6V1D ATP6V1G2 ATPAF2 B3GALNT1 B3GNT5 BCKDK BCL7C BIN3 BIRC6 BLNK BORCS7 BRD2 BST1 BTBD2 BTNL2 C10orf62 C10orf90 C18orf63 C1QL1 C2 C4A C5orf24 C8orf58 CAB39L CACNA1B CAMK2D CAMLG CAMP CARHSP1 CARMIL1 CATSPER3 CBS CC2D2A CC2D2B CCAR2 CCDC158 CCDC62 CCDC69 CCDC77 CCHCR1 CCKBR CCNJ CCNT2 CCR10 CCR9 CCSER1 CCT3 CD38 CD68 CDC25A CDK10 CDSN CEACAM21 CEACAM4 CFAP95 CFB CHADL CHRNB1 CLCN3 CLEC19A CLK3 CLN8 CLVS2 CNGA4 CNTN1 CNTNAP1 CNTNAP4 COASY CPLX1 CRHR1 CSNK1G2 CTF1 CTIF CTSB CXCR6 CYP17A1 CYP1A1 CYP1A2 CYP21A2 CYRIB DARS1 DCAF12 DCC DCDC2 DCST1 DCST2 DCUN1D1 DDRGK1 DDX39B DDX46 DGKQ DLG2 DLG5 DLGAP5 DNAAF9 DNAH11 DNAH17 DNAH8 DOT1L DPM3 DPY30 DRC3 DRG2 DSCAM DVL3 DXO DYNC1I1 ECI1 EDC3 EEF1AKMT2 EFNA1 EFNA3 EFNA4 EFTUD2 EGFL8 EGR3 EHMT2 EIF2B5 EIF2S1 EIF4A1 ELL ELOVL3 ELOVL7 EP300 EPB41 ERCC8 FAM151B FAM167A FAM171A1 FAM171A2 FAM184A FAM47E FAM53B FANCA FASTKD5 FBRSL1 FBXL19 FBXL5 FBXO34 FCGR2A FDFT1 FGF11 FGF8 FGFRL1 FIGN FKBPL FLII FRA10AC1 FSD1L FXR2 FYCO1 FYN GAK GALC GARIN2 GATA4 GBF1 GCH1 GFRA4 GGCT GID4 GIN1 GJC1 GLT8D1 GNAO1 GNL3 GOLGA3 GON4L GOSR2 GPATCH8 GPNMB GPR6 GPR65 GPRIN3 GPSM3 GRIA1 GRK5 GRM7 GRN H1-6 H2AC1 H2AC12 H2AC13 H2AC14 H2AC15 H2AC6 H2BC1 H2BC12 H2BC13 H2BC14 H2BC15 H3C10 H4C11 H4C12 H4C3 HDHD2 HES7 HEXIM1 HEXIM2 HFE HIGD1B HIP1R HK1 HLA-DMA HLA-DMB HLA-DOA HLA-DOB HLA-DQA1 HLA-DRA HLA-DRB1 HOGA1 HSD17B1 HSD3B7 HSPA1A HSPA1B HSPA1L HSPA6 HYCC1 IDUA IER3IP1 IGF2BP3 IGSF9B IL6 INPP5F IP6K2 IQGAP2 IRAK2 IRF4 ISYNA1 ITGA2B ITGA8 ITIH1 ITIH3 ITIH4 ITPA ITPKA ITPKB JADE2 JAM3 KANSL1 KAT8 KCNIP4 KCNN3 KCNQ5 KDM5A KIF3C KLF7 KLHL7 KMT5A KRTCAP2 KTN1 L3MBTL2 L3MBTL4 LACTB LAMA2 LAMP3 LAMTOR2 LCE3A LCE3B LCORL LCT LDB1 LGALS3 LINGO3 LLGL1 LMBRD1 LMNA LRRC1 LRRC4 LRRK2 LSM11 LSM2 LSM7 LST1 LTA LTB LTK LZTS3 MAEA MALSU1 MAP3K14 MAP3K19 MAP4K4 MAPK1IP1L MAPT MBD5 MBNL2 MCCC1 MCF2L2 MCM6 MCM9 MCUR1 MDGA2 MED17 MEMO1 METTL21C MEX3A MGAT5 MICB MIEF2 MLX MMRN1 MNAT1 MORN4 MPDU1 MPHOSPH9 MRS2 MTMR7 MUC19 MUSTN1 MYO15A NAGLU NCR2 NCR3 NDC1 NDUFAF2 NDUFV3 NEIL2 NEK4 NELFE NEU1 NFKBIL1 NINL NKX2-5 NLGN2 NLRC4 NMD3 NME6 NOLC1 NOTCH4 NPM3 NSF NUCKS1 NUP42 NUP54 NUS1 OGA OPCML ORAI3 ORC3 ORC4 PACRG PALS1 PAM PBRM1 PBX2 PBXIP1 PCBD2 PCED1A PCGF3 PDE10A PDE4D PDLIM2 PER1 PGS1 PITPNM2 PITX3 PKHD1 PKNOX1 PLCD3 PLEKHH1 PLEKHH3 PLXNA4 PM20D1 PMM2 PMVK PNRC1 POLR2A POM121L2 PPCDC PPIP5K2 PPM1A PPM1L PPRC1 PRDM2 PROM1 PRSS16 PRSS3 PRSS36 PRSS53 PRSS8 PSMB8 PSMB9 PSMC3IP PSORS1C1 PSORS1C2 PTCHD4 PTPRA PTPRN2 PUM1 PYGB PYGO2 R3HDM1 RAB25 RAB29 RAB3GAP1 RAI1 RANGAP1 RAP2A RBMS3 RCAN2 RDH10 RDH11 RDH12 RETREG3 RGS10 RILPL2 RIMBP2 RIT2 RNF40 RNF5 RNPS1 ROBO2 RPAP1 RPL7 RPP25 RPRML RPS6KA2 RUSF1 SAMD4A SAR1B SASH1 SAT2 SATB1 SCAMP5 SCARB2 SCCPDH SCGN SCN2A SEC23IP SEC24A SEMA4A SEMA7A SENP3 SERPINI1 SETD1A SGCZ SH3GL2 SHANK2 SHBG SHROOM3 SIGLEC1 SIPA1L2 SKIC2 SKOR2 SLC17A1 SLC17A3 SLC17A4 SLC25A44 SLC26A1 SLC2A13 SLC30A6 SLC35F1 SLC35G6 SLC41A1 SLC44A1 SLC44A4 SLC45A3 SLC49A3 SLC4A11 SLC50A1 SLC5A2 SLC6A13 SLC9A9 SMIM15 SNCA SND1 SOBP SOCS4 SOCS6 SORBS3 SOX15 SPAST SPATA19 SPATA2L SPATA32 SPCS1 SPEM1 SPEM2 SPIRE2 SPPL2B SPPL2C SPTSSB SRD5A2 SREBF1 SRSF12 SSBP4 SSR2 STBD1 STH STIMATE-MUSTN1 STK39 STX1B STX4 SYNE1 SYT11 SYT17 TAP1 TAP2 TCF25 TFDP1 THG1L TIAL1 TMEM102 TMEM132C TMEM163 TMEM175 TMEM229B TMEM256 TNF TNFSF12 TNFSF12-TNFSF13 TNFSF13 TNS1 TNXB TOM1L2 TOX3 TPM1 TPP2 TRERF1 TRIM46 TSACC TSBP1 TTC27 TUBG1 TUBG2 TXNDC15 UBAP2 UBE2R2 UBL7 UBOX5 UBQLN4 UBTD1 UBXN4 UGT2A1 UGT2A2 UST UTRN VAMP2 VAMP4 VARS1 VIT VKORC1 VPS13C VPS16 VPS37A VPS9D1 VSTM5 VTI1B WDHD1 WDR4 WHR1 WNT3 WNT9B YIPF1 YIPF4 ZBED11 ZBTB21 ZBTB4 ZBTB7B ZDHHC14 ZFR ZFYVE16 ZNF165 ZNF276 ZNF391 ZNF423 ZNF518A ZNF589 ZNF629 ZNF646 ZNF668 ZRANB3
Column: 41467_2024_47028_MOESM5_ESM.xlsx-4_MAGMA_risk_gene_lists-PD_MAGMA_Nalls_et_al_621_genes

Paper: PMC10985119 (part 1 of 2)
